Paper: PMC10333601
Source: Rummagene, which extracts columns of genes from supplementary tables. Genes are given as human symbols even where the study used another organism, and not in the table's order.

Column: fcell-11-1211217.pdf-4-Marker
Genes (30): GAPDH SPTA1 ACTN4 TUBB IL2 ANGPT1 FN1 CCL2 IDO1 FLNA ANG FBN1 IL7 MYH11 ACTG2 IL6 IL4 TPM2 ACTA2 TAGLN IL15 DES IL10 VIM CXCL8 CCL5 ACTC1 CCT8 SPTB ACTB

Column: fcell-11-1211217.pdf-5-Marker
Genes (24): FGB HBG2 GDF6 VEGFA ALB MYH9 C3 SLC4A1 HBB TLN1 HGF FGF2 APOA1 MYL6 NGF A2M TF RPLP2 AHNAK HBA1 ANXA1 TIMP2 ANK1 ANXA2
